Paper: PMC11639076
Source: Rummagene, which extracts columns of genes from supplementary tables. Genes are given as human symbols even where the study used another organism, and not in the table's order.

Column: main.nxml-Table_2-Locus
Genes (5): ESR1, PKHD1L1, SULT1B1, TBPL2, WNT4
